Paper: PMC6249791
Gene lists read by software from the paper's tables and supplementary files (Rummagene). Names were converted to human gene symbols, whatever the organism studied; row order is not kept.

Column: mmc4.xls-1_Ct_Values_for_tumors-Unnamed_1; mmc4.xls-2_Normalized_by_actin-Unnamed_0; mmc4.xls-3_Fold_induction_over_Ctrl-Unnamed_0; mmc3.xls-1_Ct_Values_for_TAM-Ct_Values; mmc3.xls-2_Normalized_by_actin-Unnamed_0; and 4 more
Caption: expression for each treatment condition using the 2−ΔΔCt method. See Tables S1, S2, and **S3**  Table S3. Excel Spreadsheet with Primary Data for Figure 6
Genes (88): STAT1, NFKBIZ, CCL4, SOCS3, IL1B, NFKB1, MARCO, CCR1, TNFSF11, PARP14, IL3, CD86, CCL17, ADGRD1, ACTB, CXCL11, CCL2, MMP9, TNF, NFIL3, TLR9, MRC1, CHUK, DICER1, CXCL2, CCND2, SOCS2, PARP9, CCL3, SBNO2, IL1RN, ATG12, CCL7, CD80, PYCARD, CXCL3, CCL5, CCL22, IDO1, PTPRC, CXCL9, PDGFC, CD52, ARG1, MSR1, IL6, STAT3, HMGB1, IKBKB, PTMA, MX1, SRA1, NFE2L2, CTLA4, CXCL16, IFNA1, GAPDH, PRKCB, TGFB1, SIRPA, CD40, NOS2, CXCL10, MMP2, TGM2, IL27, PIGF, IL15, CSF1R, PDGFA, TNFRSF10B, CMKLR1, XIAP, LGALS3, IL4R, PDCD1LG2, TLR8, CXCL13, IL12A, VEGFA, IRF5, IL12B, CXCL5, CXCL1, FKBP1A, CD274, CCL20, IL10

Column: mmc4.xls-4_Selected_data_for_heatmap-Unnamed_0
Caption: expression for each treatment condition using the 2−ΔΔCt method. See Tables S1, S2, and **S3**  Table S3. Excel Spreadsheet with Primary Data for Figure 6
Genes (52): CD274, CCL7, CSF1R, CXCL13, PTPRC, GAPDH, CHUK, STAT1, IL10, CXCL2, XIAP, IL1B, IL4R, TNFRSF10B, PYCARD, NFE2L2, CXCL16, ATG12, CCND2, SBNO2, TLR9, PARP14, TGFB1, MMP9, STAT3, CXCL10, TNF, IL1RN, CMKLR1, ARG1, CCL2, PTMA, CD86, MSR1, DICER1, ACTB, CD52, MRC1, SOCS2, NFKB1, NOS2, LGALS3, PIGF, IRF5, PARP9, VEGFA, CCL5, NFIL3, PDGFC, CXCL5, IKBKB, ADGRD1

Column: mmc4.xls-5_Reorganized_data_for_heatmap-Unnamed_2
Caption: expression for each treatment condition using the 2−ΔΔCt method. See Tables S1, S2, and **S3**  Table S3. Excel Spreadsheet with Primary Data for Figure 6
Genes (26): CXCL5, CCL2, GAPDH, CXCL10, ADGRD1, CMKLR1, CCND2, PARP9, ACTB, NFKB1, TNF, CD86, CD52, ATG12, IRF5, NOS2, CD274, STAT1, CXCL2, CHUK, IL1B, PTPRC, IKBKB, CCL7, CCL5, PYCARD

Column: mmc4.xls-5_Reorganized_data_for_heatmap-Unnamed_9
Caption: expression for each treatment condition using the 2−ΔΔCt method. See Tables S1, S2, and **S3**  Table S3. Excel Spreadsheet with Primary Data for Figure 6
Genes (24): MMP9, PDGFC, CSF1R, IL1RN, IL10, SOCS2, STAT3, CXCL16, NFIL3, TNFRSF10B, NFE2L2, PARP14, CXCL13, MSR1, XIAP, VEGFA, MRC1, LGALS3, PIGF, DICER1, TGFB1, IL4R, SBNO2, ARG1

Column: mmc3.xls-4_Selected_data_for_heatmap-Unnamed_0
Caption: to actin expression for each treatment condition using the 2−ΔΔCt method. See Tables S1, **S2**  Table S2. Excel Spreadsheet with Primary Data for Figure 5
Genes (54): GAPDH, XIAP, MSR1, STAT1, PRKCB, ACTB, DICER1, TNF, MMP2, IL4R, IKBKB, IL1RN, LGALS3, NFIL3, ATG12, TLR9, IL1B, TGM2, NOS2, PARP9, PARP14, IRF5, SOCS3, SBNO2, SOCS2, CXCL16, NFKBIZ, PTPRC, CCL4, CCL3, CD52, CCR1, CD86, CD40, CXCL3, VEGFA, NFKB1, FKBP1A, ARG1, MMP9, TGFB1, PYCARD, CD274, MRC1, STAT3, CCL5, CSF1R, CXCL2, CCND2, NFE2L2, CXCL10, CMKLR1, PTMA, CHUK

Column: mmc3.xls-5_Reorganized_data_for_heatmap-Unnamed_2
Caption: to actin expression for each treatment condition using the 2−ΔΔCt method. See Tables S1, **S2**  Table S2. Excel Spreadsheet with Primary Data for Figure 5
Genes (27): CXCL3, CCL5, CCL3, TGM2, CCND2, CXCL10, IL1B, TNF, NFKB1, STAT1, IKBKB, NOS2, GAPDH, CD274, CXCL2, IRF5, PYCARD, CHUK, CCL4, CD40, ATG12, SOCS3, PARP9, CD52, CMKLR1, ACTB, PTPRC

Column: mmc3.xls-5_Reorganized_data_for_heatmap-Unnamed_10
Caption: to actin expression for each treatment condition using the 2−ΔΔCt method. See Tables S1, **S2**  Table S2. Excel Spreadsheet with Primary Data for Figure 5
Genes (22): DICER1, PARP14, STAT3, PRKCB, MMP9, IL4R, IL1RN, LGALS3, MRC1, TGFB1, CSF1R, XIAP, NFE2L2, CXCL16, ARG1, MSR1, VEGFA, FKBP1A, MMP2, SBNO2, CCR1, NFKBIZ
